Paper: PMC10150549
Source: Rummagene, which extracts columns of genes from supplementary tables. Genes are given as human symbols even where the study used another organism, and not in the table's order.

Column: 13048_2023_1165_MOESM1_ESM.xlsx-Table_S2-The_reslut_of_Pearson_s_correlation_analysis
Caption: clinical characteristics of the training dataset and the testing dataset are shown in Table S**1**  Additional file 1
Genes (10): CDKN2A, DLAT, DLD, FDX1, GLS, LIAS, LIPT1, MTF1, PDHA1, PDHB

Column: 13048_2023_1165_MOESM1_ESM.xlsx-Table_S8-Table_S8_163_DEGs_between_the_two_subgroups
Caption: clinical characteristics of the training dataset and the testing dataset are shown in Table S**1**  Additional file 1
Genes (88): ACTG2, ADAM12, ADAMTS12, ADAMTS2, AEBP1, ASPN, CADM3, CCDC80, CCL13, CD209, CEL, CFAP95, CHGA, COL10A1, COL11A1, COL1A1, COL2A1, COL3A1, COL5A1, COL5A2, COL6A3, COL8A1, COLEC12, CRISPLD2, CRYGS, CSAG1, CT45A1, CTSK, DKK4, DPT, ECM1, EEF1A2, EPYC, F13A1, FAP, FBN1, FGF19, FN1, GFRA1, GJB2, GRP, GSTA1, IGFL2, ISM1, ITGA11, KCNE4, KIF26B, KRT4, LOC102724971, LRRC15, LRRC3B, MAGEA11, MARCO, MEDAG, MMP11, MMP13, MOXD1, MPZ, MRC1, NCCRP1, NOTUM, NR4A3, NTM, NTS, OLFML2B, OMD, OR1N1, PAEP, PAGE2, PAGE2B, PDCL2, PODN, POSTN, PRRX1, PTGIS, RXRG, SCG2, SCGB1D1, SCGB1D4, SCGB2A1, SERPINE1, SFRP2, SFRP4, SP5, TGFBI, THBS2, TIMP3, VCAN
